Source: Rummagene, which extracts columns of genes from supplementary tables. Genes are given as human symbols even where the study used another organism, and not in the table's order.

Genes (9): KDM2A, KDM2B, PHF2, KDM6B, RIOX1, KDM6A, KDM4B, KDM4C, RBP2
Column: ijos201541a.nxml--KMTs
Caption: via a 2OG-Fe(II)-dependent dioxygenase reaction.62,63 On the basis of emerging findings, JmjC domain-containing KDMs (**Table 2**)  The role of JmjC domain-containing KDMs during osteogenesis and adipogenesis (shaded) of MSCsKDM2AKDM2BKDM4BKDM4CKDM6AKDM6BNO66RBP2PHF2

Paper: PMC5153596
